Source: Rummagene, which extracts columns of genes from supplementary tables. Genes are given as human symbols even where the study used another organism, and not in the table's order.

Genes (10): PRKAG2, SIGLEC10, PARP4, KRAS, DDX11, SPAG9, ATM, LRRC37A3, PRPF8, ALS2
Column: fimmu-13-799026.nxml--Gene
Caption: peptides restricted by autologous MHC class I and class II allotypes were synthesized ( **Table 1**)  HLA-binding peptides for patientLRRC37A3PRKAG2DDX11PRPF8ALS2SPAG9BCLAFIKCNMAIPARP4SIGLEC10KRASATM

Paper: PMC8901600
